Paper: PMC8423286
Source: Rummagene, which extracts columns of genes from supplementary tables. Genes are given as human symbols even where the study used another organism, and not in the table's order.

Column: pone.0257060.s006.xls-Лист1-Unnamed_1; pone.0257060.s007.xls-Лист1-Unnamed_7
Caption: MMP9, RP3-337O18.9, NTTIP1, PCIF1, SPATA25, RP11-465L10.10, ZSWIM1, RPL13P2, SNX21, WFDC10B, PLTP, SYS1, WFDC3, ZNF335 (**S6**)  eQTL values of the H. pylori-positive GU-associated SNPs MMP-9 gene.(XLS)  Click here for additional data file
Genes (14): CD40, DNTTIP1, MMP9, NEURL2, PCIF1, PLTP, SLC12A5, SNX21, SPATA25, SYS1, WFDC10B, WFDC3, ZNF335, ZSWIM1

Column: pone.0257060.s009.xls-Лист1-Unnamed_7
Caption: genes (CD40, SLC12A5, ACOT8, SNX21, PLTP, SLC35C2) in more than 15 organs and tissues (**S9 Table**)  Effect of SNPs in high LD (r2≥0.80) with the H. pylori-positive GU-associated polymorphisms MMP-9 gene on alternative splicing level.(XLS)  Click here for additional data file
Genes (6): ACOT8, CD40, PLTP, SLC12A5, SLC35H1, SNX21

Column: pone.0257060.s003.doc-0-Gene; pone.0257060.s003.doc-1-Gene; pone.0257060.s002.doc-0-Gene
Caption: The summary data about the studied SNPs is given in **S3 Table**  The allele and genotype frequencies of the studied MMP gene SNPs in the GU patients and control group.(DOC)  Click here for additional data file
Genes (5): MMP1, MMP2, MMP3, MMP8, MMP9
